Paper: PMC3459422 (part 5 of 8)
Source: Rummagene, which extracts columns of genes from supplementary tables. Genes are given as human symbols even where the study used another organism, and not in the table's order.

Column: gmb-35-3-693-suppl1.xls-genes_differential_expressed-Unnamed_58
Caption: derived from the same laboratory and donor animals of the same sex (Table 1). **Table S1 (Supplementary material)**
Genes (1231): RAB30, GABRB2, ATXN7L1, KCNJ15, MGST2, SLC22A3, LARP6, HHEX, GABBR2, SERTAD2, SPATA25, ZNF233, GAD1, CXCL1, FGB, POU2F3, AMOTL2, KCNQ1, LDB2, PSTPIP1, RAPGEF5, SPPL2B, CPNE8, FSD1L, RUFY2, FOXP4, SLC15A4, PSMB9, MYL7, MYCT1, IFITM2, NADK2, TMEM43, MITF, NUDT4, SRPRB, SERINC2, MCPH1, ID2, CLIC6, NMT2, DPP9, GATA3, COL3A1, TPK1, CDKN2B, PCDHB7, TMEM70, KRT71, SLITRK4, SYNE1, OMD, CAVIN3, GRIA1, ZNF41, GLT1D1, NAPB, RDM1, PLSCR4, RELN, FAM227B, IRAK4, PHKB, WDR37, QPCT, HSPD1, PPP3CC, RYR2, ALG10B, TMEM144, TRPM6, SOCS3, SLC7A11, ZNF7, HPGD, MYOF, CDRT4, RALB, ARHGEF12, USP2, TSHZ3, ZKSCAN7, EHHADH, YPEL2, WNT3, SP8, BBIP1, ALKBH3, SLC30A1, SETD7, CFAP206, SAMTOR, ALOX5AP, TMEM176A, SYT4, STXBP3, HERC3, PHLDB2, WNK1, RNF144B, RADX, RHBDL2, MEF2A, SYNJ2, DNAAF11, POPDC3, IGSF5, PPBP, CLGN, CHODL, BST1, RBFOX2, POU2F1, DCAF1, MAFF, DDR2, POLR1H, UBTF, EPB41L3, TMC5, HS3ST4, MBD5, CASQ1, SHISA3, CACNA1B, KAT6B, ZBTB10, TDRD12, ATP2A3, BNIPL, INHBA, CYP1B1, COX6A1, PTGR1, ABAT, DPP6, NRBP2, FOS, FILIP1L, CXCL2, NLRP2, FBP1, DNASE1, PABPC1L, RPRD1B, BCHE, PTH2R, AP4M1, FGF4, CXCL6, SLC24A3, DMXL2, KLF3, TBC1D9, RGS7, SLC25A43, OCA2, TANC2, APOC1, MPZL2, MTLN, CCDC152, PACS1, CCDC125, ADAM22, RANBP17, CFAP410, CARNMT1, GEMIN8, TNPO1, LCA5, SOX17, PLA2G12B, TNFSF11, LIFR, QNG1, ACTN3, LIX1L, CEP126, ZNF483, GPR37, THEM4, PHACTR1, EGR3, NPHP3, SOX11, GLB1L3, SOCS2, POFUT3, ZNF382, PLCXD3, GSDMB, ULK2, TUG1, XKR6, SNX24, TNFAIP6, ACSL4, PLCE1, SCN4B, SLC12A1, FBN2, SMIM43, EDNRA, P3H2, ARX, SLC39A8, SYCE3, ALG10, BMP2, SLC52A1, CHTOP, SNTG1, TNFSF9, CFAP95, NBEA, PTPN13, U2AF2, MYEF2, NRXN3, FNDC3A, PCK2, INHBE, DHRS2, JAKMIP2, SORBS2, CLDN4, LRRC34, NEFL, IKBIP, SLC1A4, WDR33, THSD7A, EIF5A, CREBRF, TSC22D2, CLEC2D, EVA1A, MAGEA3, PRKCB, ZNF597, CT45A5, GNG2, NGLY1, RPGRIP1L, ABHD12, ZNF467, IGFBP3, PCDH8, FA2H, SCIN, CDH26, ACTR2, ERICH5, NTM, SPATA12, SESN2, KCNJ9, STMN2, MTG1, XBP1, SATB2, S100A14, CCDC150, FGF19, PSPN, IGFBP7, PITX2, EGR2, UBE3D, TOR1AIP1, BGLAP, FN1, CHCHD2, LGR5, SLC4A4, CCDC22, TNRC18, CLCC1, COX7A1, AGO4, EPHA7, CRYAB, SMAD7, ST8SIA4, SPRY2, H3C6, RNF19A, ANKRD18A, NUDT12, DAB2, CKMT2, NCEH1, KLHL24, TNFRSF11A, PHKA1, DOCK9, P2RY2, DCBLD1, CCDC80, GM2A, MAGEB2, ALDOB, PROS1, HSPB2, CHD6, NMI, SLC46A3, WNT5A, MXD1, ZNF600, EPN3, PNMA2, SYN2, STK3, ALDH1L2, DYNC1I1, CORO2A, HINT3, SERPINE2, MIP, SLC35F3, CNTLN, NEDD4, H1-3, ACTA1, PTPN7, NPFFR2, ZNF680, CISD2, HIC2, GADD45G, EFCAB6, DCAF12L1, CR1L, PLEKHF2, SYTL5, FRZB, CCN2, PHF2, ZNF519, TSTD2, CHM, BCL2L14, GPR22, TTC39B, RETREG1, MAGEA12, DNAJA4, ZBTB38, SPX, NLGN1, CDH2, HAS2, C10orf67, SHLD1, GABRA5, TARS1, SDCCAG8, DDX43, TRPV3, CFAP97, DMC1, OSBPL1A, CNTN1, TP53AIP1, SAP18, ZNF493, CLCNKB, C20orf173, SFXN2, RSPO3, ANKRD1, COL12A1, PPP1R3D, DUSP1, ADAMTS9, TSHZ1, KDM6B, CA13, ZMAT1, CFHR4, EIF4E3, AXIN2, CASR, TNC, MXRA5, SRGAP3, RAPGEF6, ANKFY1, UNC5D, PEX5L, ADORA2B, LRFN5, NAA15, SLC1A1, FAM181B, DAB1, CIAPIN1, CEP57L1, URB1, ZNF177, ABCC2, LMCD1, FRYL, MAMSTR, WIPF1, KCNJ2, XG, IL16, NR2F2, PFKFB4, RAPGEF2, KANSL1L, PPARA, SYNPO2, EPHA4, MYRIP, HSDL2, NLRP12, C6, MAX, MR1, HHLA1, TRPV6, NIPA1, OLR1, ELOVL2, RPP30, KLHL13, CTSO, KDM4C, ST8SIA3, SLC30A8, PIK3R1, IL23A, DEPTOR, CST3, CAMK2D, WIF1, DUSP6, TRAPPC12, KRAS, CCDC169, DOCK8, SIRT2, KLF8, NUP98, SYT1, POMZP3, ARRB1, GAP43, GSAP, S1PR3, MICAL2, HSF1, GLUD1, STC2, RAB39B, PCSK7, TRNT1, ACRV1, C5, ASB9, ERO1B, ABCB10, BNIP2, KIAA0040, DHRS1, STYK1, NLRP1, ANKRD36B, RBM24, ADAMTS1, TRIM61, SPACA6, CEBPD, ARHGEF7, CDH8, SNX9, SLC25A46, DPPA5, RBM47, VWDE, CLDN11, SFXN3, STMP1, FOXC1, RAB3GAP2, DDIT4L, SLC41A2, ZNF397, ZNF667, CPT1A, CST11, NTN1, TAF1B, CBX4, PI15, SNCA, NR1D2, NCOA7, ATF7IP, QKI, FAT4, NPNT, HS3ST3B1, PRR5, DACT1, C1RL, PRKCQ, KYNU, ECHDC3, H2AC15, TNFRSF11B, POF1B, ZNF551, LRAT, CD93, SLC35D3, TRARG1, INSIG1, ALDH1A3, IRX2, VN1R1, IQCE, TTLL13, MSRB3, FZD8, PRUNE2, SLC5A9, PARD6G, HS3ST1, LAMC2, VPS13A, RFLNB, PLEKHB1, RAD52, PARD6B, CPEB1, FAM184A, PARVG, IRX1, HES1, ADK, MACF1, SMIM7, CTHRC1, HSD3B7, SUSD4, CXCL8, BBS2, EPHA2, NTN4, CHAC1, LRRFIP1, CBLB, HAS1, PLEKHA6, HNRNPU, UACA, TRIM9, PTGR2, IFIT5, KITLG, SLC9D1, ARTN, WDR17, FAM13C, JUN, KDR, COL23A1, EOMES, PCDHGA4, AQP3, CCDC32, CR1, MRAP2, VPS8, FGA, FAM3C, USP51, BFSP1, SERPINB1, HIF3A, GATA6, DZIP3, DENND2D, CDC42EP3, PXK, PIK3AP1, SLC60A2, RABEPK, UBE2J1, DDX3Y, HERPUD1, TBC1D23, CRLS1, LRRTM1, NFATC1, EXOSC6, CA8, TSC22D3, TLCD5, ICA1L, ENC1, FST, SLC22A2, KCNJ16, PDE5A, ZNF440, TMEM131, ECE2, CLK3, ANTXR1, ADAMTS3, LTB4R, NEDD9, OXCT2, RORA, SLC35D1, ABHD12B, ZNF562, TAF1C, RGS14, RYR1, GADD45B, CD177, ETNPPL, SLC13A4, ADM, PDCD4, NPPB, THBS1, CLCN2, SERPINB9, EDNRB, AKAP7, CCDC102A, CLEC10A, TRPA1, SCEL, CENPB, TBX2, ANXA4, MCTP1, SGMS2, ELMOD2, ARHGAP9, INHBB, PPP1R17, NBPF3, LRRC37A2, HEATR5B, RUNDC3B, RPS15A, ZNF277, CHST9, IGFBP6, MFAP3L, DND1, NBPF1, SYNE3, CAT, USP3, RHBDL1, FZD1, EPS15L1, CPE, NAAA, FAM110C, KLK5, SKAP2, GLB1L, MTERF4, MNX1, SEC24D, SEMA5A, CADPS, DHX34, SGPP1, RGN, DTX3L, DDIT4, PRICKLE1, GULP1, MT1G, CALCB, APOA2, DAZL, TMEM132D, SAMD3, PRDM1, FAM120A, EXT1, CCL28, PLD5, CEP152, NHS, RAI1, CD40, LRTM1, CALB1, COLEC12, VAMP4, IL1B, RIPOR2, CCKBR, DKK1, NDUFB6, TRIM72, RPS6KA2, IGFBP5, NRP1, CTSF, KLF10, TNNC1, GIPC2, TTLL3, EPHX2, EPC1, SLC44A5, ALDH1A2, TTN, PRTG, ZNF83, KCNK17, ZIC1, SAMHD1, DPP4, HEATR1, TAS2R50, ZNF506, ZNF572, GRK4, PCLO, PLA2G4C, CA10, ORC5, CNIH3, CXCL5, APLF, LGALS8, PDE4D, TMEM117, H1-1, EGR1, RALGAPA2, ZNF585A, SMARCA2, RPRM, MPPED2, SLC68A1, CD36, DENND1B, NFYC, BCOR, ZFP57, KLHL5, KCNMB1, MBNL1, MAGEA4, SLC16A14, ZC3HAV1, REV3L, CLDN1, ALS2CL, SSTR2, PON3, SSX1, AHI1, BEX5, GNB1L, TMCC3, SGPL1, ITGB7, KRTAP4-6, RIT2, PLSCR1, BIVM, RGMB, MAN1A1, DPP10, TMEM263, GATA4, GDF15, CEACAM1, LDB3, SPIN3, ASTN2, PIWIL2, MYO3B, RBL1, SP5, PHF21B, GREM1, PLAAT4, DNAAF1, DUSP10, SCG2, ARFGAP3, GCNA, VAV1, NR3C1, TPD52, ZNF732, APOB, CCDC81, TSPYL5, GNPDA2, ZBED8, TMEM177, MAGEA6, DSCAML1, GON7, TAFA5, NR4A2, CD52, ATF7, MRO, LPL, TRIB1, TANC1, DRC11, METTL27, SLITRK1, RHOBTB3, SPATA17, CTSK, PIF1, TEX47, CGAS, ADGRE2, CCDC40, GAL, OR2J2, ITGB1BP1, ZNF468, RNF125, BICDL2, TMEFF2, CD47, WNT5B, FLRT3, LAMA4, HNRNPD, FOXA2, SP110, CORIN, LACTB, FNDC3B, NOS1, LIMA1, LANCL2, TMT1A, CAMK4, PPM1L, CHAF1A, SNX10, NKAIN4, OXCT1, CFLAR, TM6SF2, LDOC1, PDGFRA, DYNLT3, CXCR4, RBP4, TIMP4, CST4, ZNF214, SPART, EDEM3, HERC1, FAM20A, S1PR2, CCN1, ABCC6, KCNH5, JUNB, NRXN1, CBR3, MPC1, KANSL1, DNAJC15, ME1, TERF2, ALDH5A1, TMEM59L, RAB17, PSMB8, SPATA13, CXCL16, RAI2, PDE4B, DLC1, PLAGL1, IRX3, KLF6, SH3BGR, OGFRL1, MDH1B, RLN2, FZD10, GAS1, MMP2, SLC36A1, NANOS1, FABP7, TEX12, KCNMA1, GHR, TCEAL2, ZNF703, LNPEP, PDZK1, CYB5R5, S1PR5, ADCY7, DYNC2I1, MAP6, DUSP4, COL8A2, BHLHE40, ERBB4, SYNE4, ARFGEF3, ADRB2, SERPINB5, ZNF718, PRSS2, FAT2, IFIT3, SUCLG2, GATM, KIF6, SLC25A27, LRRN4, IL4, MORN4, ACKR3, ZNF503, ADPRH, NIBAN1, ANKRD7, SCD5, CDK5RAP2, MORC4, CTH, PLCB1, TTBK2, C4orf36, SCLT1, CHST2, LPCAT4, PROK2, PDE4DIP, P2RY1, NFIA, RETREG2, RGS1, CST2, RAB25, ADAM28, CAB39L, FGF10, MIB2, MLKL, GJA5, JCAD, PROM2, MAP3K5, INSM1, ASB2, RMI2, MET, SFT2D1, ARSL, ITPRIPL2, SLFN5, TRPC6, ACE2, MUC4, PLA2G2A, KRTAP4-1, FAM43A, FOSB, SLC10A7, TUBA8, RASSF2, VEGFA, KLF12, ADCY1, MAP3K3, ZNF514, TNIK, SRGAP2, DCX, WLS, PXDC1, SPAG1, NUDT14, AKR1D1, MINDY3, SPOCK3, SYK, CBFA2T3, MOSMO, AMPD3, SAMD12, TFF1, SH2B3, ADA2, ATF3, KLKB1, MMRN2, MOCOS, CASP8, GNG7, PCGF5, GABRG2, NFIB, SSX3, MTBP, GPATCH2, TSPAN12, STRN, SRSF1, ATOSA, CRYZ, SOX9, PPP1R3B, GASK1B, TRIB3, ZNF516, NGDN, LRIG3, CCDC171, CCDC141, ZSCAN2, IPO11, CAMK2N1, EPSTI1, LRIF1, ENOSF1, TRIM54, SLC40A1, FOXD3, LRRC75A, RNF5, NDUFB2, CYP4X1, KLF9, TAF13, PGAP4, H2AC6, TAL2, ANKH, PBRM1, CDK6, MAGEH1, BCL2L2, SFRP1, UPP1, DPYS, TYW3, PF4, RHOB, PIPOX, TRIM36, TIMM22, SAR1A, CNST, FOXQ1, SMIM3, AQP2, PAH, VGLL3, PCDH17, TCERG1L, KLHL28, DDC, TJAP1, NOL12, PCDHB10, KLHL15, PROSER2, GLIPR1, EIF2AK1, CORO1A, LRRC3B, CEBPB, COL4A3, ZNF677, MFAP5, TAC1, CST1, PPFIA4, IL10RA, MYBL1, ACSL1, ZKSCAN8, BMAL1, RIF1, NFE2L3, FRMD4A, ARHGAP24, CPEB2, FDFT1, SMPDL3A, RDH12, NEDD4L, CWF19L2, IMMP2L, MRPS31, RPUSD4, CALCR, YIF1B, FAAH, VCAM1, THBD, MAGEA1, ZNF428, CHRNA3, RNF128, ENPEP, RNF145, COL4A6, TNMD, S100A4, LY75, SLC1A3, MED31, EGR4, ACTR6, TFPI, RND3, HTRA4, F3, CLTRN, ORMDL1, MME, ZBTB6, FABP6, MAN1C1, TRIM4, CH25H, KCNE3, CCKAR, KLF5, TGFA, KIF16B, PPP1CB, TMEM268, GALNS, SMR3B, PTGER4, ANKRD10, APOA1, ACAD10, ARHGAP28, STRBP, PAX3, NOVA1, WIPF2, INSR, PABPC4L, CIMIP6, EFHB, GJD3, DPY19L2, ZNF678, ZNF560, ATP6V0A2, UBE3A, PNPO, NUP62, SLC18A2, C7orf57, HOXC6, TBX3, PTPRD, CDKN1C, CTBS, CDC42EP5, C1QTNF4, BEND6, TMED5, ETV1, MPV17L, ZNF155, CDA, CCNE2, REL, ZSCAN18, NLRP7, IRX5, SNRPB2, PARVA, ATP1A2, PCDH10, ISL1, SALL3, DNAH5, LAMA2, TAPBPL, IAH1, CD44, ZSWIM5, RCOR3, FOXG1, RBM15, GNB4, EVI5, MACC1, HIP1R, PSPH, HUS1B, DEMA1, CYP11A1, GNG11, ACSM3, LIN7A, RDH11, TWIST2, SLC47A2, CACNA1E, DESI2, HMGCS1, MACROH2A1, PLD6

Column: gmb-35-3-693-suppl1.xls-genes_differential_expressed-Unnamed_63
Caption: derived from the same laboratory and donor animals of the same sex (Table 1). **Table S1 (Supplementary material)**
Genes (907): NMT2, ST6GALNAC3, HSPA4L, TENT5C, CCDC177, C1QTNF4, ALPK3, BMP2, WDR55, PTCH1, ACTG2, NCOR1, LYPD1, CST1, MAMSTR, CEACAM21, SOX17, ID4, ARMCX5, GLTP, MAEL, MAN1C1, STMN2, USP51, SH3YL1, EPHA2, PALM2AKAP2, CLDN4, RIT2, NRROS, VAMP4, N4BP3, BGLAP, TRIM4, SESN2, NEDD4L, KLF8, FRZB, SEMA5A, CAT, TRPC4, PRKCQ, GSTM4, PTPRN2, ZNF738, PPP1R1C, RBFA, OPTN, APBB2, LRFN5, POFUT1, PRKCB, CTHRC1, ETNK1, NMNAT2, PROM2, ZNF594, ZNF578, QKI, CXCR4, ZNF528, SNCA, ADGRE2, LTB4R, DSP, HMCN1, TRPM3, TNFRSF11A, PLA2G4C, WASL, RDH13, MYO10, FGFR3, SLC49A4, UHRF2, MTG1, SYNDIG1L, FOSL1, GSTM1, TNNC2, PCLAF, GRM3, RBMS3, FOXP4, IL4, HUS1B, TNFAIP3, DUSP6, NEFH, TMEM117, PPP1R1B, PSMD9, LIMCH1, H3C6, TERF2, RRM2B, RTP1, TEX12, PTCH2, TAFA5, MPV17L, NTF3, CST6, IZUMO2, KLF12, SHISA2, SLC12A3, IFITM2, CA13, SERPINB8, AFP, ATXN7L1, KCNN3, SMTNL2, MDM2, PIP4K2A, TNFRSF10C, GAD1, ALKBH3, KATNBL1, MYL4, ZC3HAV1, TUSC1, CFAP95, GCNT1, TTLL10, SAV1, FOSL2, RAPGEF5, TRPV3, VILL, H2AC25, SLC39A7, HDAC9, NUDT12, ABCA7, CADM3, MYSM1, CFAP410, KLHL14, PCDHB10, KCTD1, BTG2, CER1, VEGFA, HSPB8, CYTH2, ZSCAN2, HSDL2, ZNF503, SCLT1, METTL27, EGR1, LIPG, ERVH48-1, NEFM, RLN2, MACROH2A1, CD79B, NPPB, CCDC125, HMGN5, GPR153, ZMAT3, SETD4, ZYG11A, FAM171A2, GDF15, CHD9, ZNF483, PHLDB3, DDR2, HS3ST3B1, TWIST2, CACNB4, U2AF2, TBC1D8, HPGD, TNK2, ZNF562, HSD3B7, OXCT1, CNIH3, CCDC40, ADAM28, ARHGAP28, CHD3, LAMP5, KCNK17, AHI1, GSTM2, SLC44A5, FNTA, SPRED2, ACSM1, CR1, NRCAM, TRIM61, FNDC5, KRT17, RUNDC3B, CLTC, UCKL1, CCSAP, RIPK4, RYR1, AKR1C2, NAIP, PARM1, NR2F1, CLEC10A, NLRP2, PINK1, ZEB1, RHOBTB3, MEF2C, CXCL11, BMF, ARX, LDB2, NIBAN1, ADCY9, SNX24, LRRC17, PAPPA, HDDC2, FBN2, LAMC2, PCBD2, TSLP, ARSJ, QNG1, SUCLG2, NANP, PLCD3, GNG4, ELMO1, CCL28, PRODH2, PCDHB16, RTEL1, ZNF529, ABHD12, FNDC3B, CDKN1A, SRSF6, IFTAP, DUSP10, COL3A1, LMO4, SOX3, RRAS, SLC12A1, ARHGAP9, ZNF521, SPRYD7, CHAC1, ZNF514, APOB, PAK5, FREM1, MID1, TASOR, DOP1B, USP36, GPM6A, ZNF680, ANKH, MGAT4C, ZNF653, ERBB4, IGSF5, ZKSCAN8, TMEFF2, ADCY4, HSPA2, INSIG1, DNAJC12, EFNA1, PLEKHF2, ALOX5, ACKR3, IKBIP, ANKRD6, CA4, MRS2, ZNF732, DEPTOR, LHFPL6, POLH, ZNF836, FGFBP3, MIPOL1, SPAG1, VEGFC, GGA1, ITGB1BP2, CTSF, GK5, MOXD1, PHC2, QSER1, ZNF560, SLMAP, FRMD4A, CA8, NECTIN1, GDF3, WIF1, ARSG, DGKI, ADAM19, NDUFB6, PCSK1, CCDC102A, CR1L, COL13A1, FAM110C, RGMB, GABRA5, ARSK, DAB1, TRIB1, CHAF1A, ZBTB7A, ZNF502, TSPYL5, IRX1, EDN1, RAPGEF6, KCNMA1, SKIDA1, MAN2B2, CYP1A2, PDE4B, TTR, NR2F2, C6orf141, NAP1L5, FAM20A, NPFFR2, RAPH1, EML6, ORMDL1, GAP43, BBS2, SESN1, THSD7A, CST2, CRYZ, PROCR, DOCK2, PKLR, CFD, SLC4A4, EDNRB, TCEAL2, WDR4, POTED, FGF19, DDX43, RBL1, HIF3A, HAS2, TRIB3, CNTLN, CABYR, TMSB15A, TYW3, EPN3, NEXN, PHF2, RAD52, ADORA2B, PKDCC, UBE2D4, FGF4, GLIPR2, WFDC5, GAD2, HAPLN1, SLC6A15, UAP1L1, C6, PCDHB3, PRKD3, TEDC1, STC2, NEBL, SH2B3, PDGFRB, RDM1, ST3GAL6, GRPR, ZNF233, ACSM2A, CCDC181, SCNN1B, BBS9, KLHL34, MRPS12, NODAL, NCEH1, EPSTI1, CHCHD2, CYBRD1, GALNT16, PPARD, MYOM3, VWDE, C12orf75, MED14, MEF2D, IGFBP3, DMRTB1, MACO1, GRHL1, IL27RA, RPGRIP1L, KIZ, RNF144B, RAB25, NPW, HDLBP, SMAD7, NID2, NKAIN4, TNRC6A, CBX5, PGCKA1, CBLN1, GPATCH2, IKZF2, MSI2, SLC7A6, KHDC3L, SOCS1, SLC13A3, RAP1A, IFIT5, LOXL2, SLC5A3, KANSL1L, WNT3, NIPA1, RBM47, PRTG, SPON2, PPP2R5C, NFIC, RFX3, ARSB, SDK2, NTNG1, SLC15A2, PCDH7, WDR72, COLEC12, FLRT2, NLRP7, HERC1, CBR1, GPR22, PCDHB14, ZNF124, MMP14, PCDH17, CDH8, CSKMT, SCLY, LAMP2, FST, YIF1B, RNF125, FZD2, RMI2, CCDC169, CTSC, RGS5, IFI16, HAS3, DYRK3, DDB2, GATA6, COX7A1, SIRT2, CALCB, ZNF420, MYRFL, HEATR5B, OSBPL1A, KHDRBS3, ANO1, ST8SIA4, DACT1, ZNF506, DLK1, INKA2, ARL4C, RFLNB, DCLK1, ANKRD36B, PLD5, VAT1L, ARHGAP29, GLB1L, SOD2, CXCL16, CROT, RAB1A, TRIM29, CNGB1, EFNA5, ZNF558, GASK1B, MYL7, KIF6, MAP3K5, CHD7, NUMA1, NOVA1, MBNL3, RNF5, AGPAT4, CLEC4D, TSPAN2, JAKMIP2, ETV1, PLEKHF1, PDE4DIP, MCPH1, TFPI, FNIP1, SOX11, ALS2CL, MARCKS, LRRC8E, RTKN2, COL8A2, CDKN2B, OXR1, LUM, MEX3C, HHLA1, PTGR1, IL10RA, INHBE, SYN2, VIL1, DPYS, SLCO1A2, BMP6, TRAF3, CASP8, ZFP28, RGN, RPS23, PRLR, ADA2, NGDN, ETNPPL, SLFN13, ZNF829, HYAL4, TTC3, CST4, POU2F1, THEM4, SLC35D3, NUP62, ACSL1, HIC2, MEIOB, SHLD1, PPM1D, SUSD4, CDK6, HSPG2, SOAT1, DIDO1, INTS7, CREB3L1, TBC1D23, LILRA3, ARL17B, NAALAD2, MMRN2, COL11A1, ELAVL3, HEYL, MTCL2, HTR2C, AGO3, SHANK1, ZKSCAN7, SFRP1, KDM4C, DNASE1, COCH, DERA, CNOT4, ZNF382, PI15, IGFBP5, LSM11, PALLD, PDLIM3, ABCA5, GLS2, TNFRSF10D, ERLIN2, NHLH2, MIA2, DPP10, CPEB1, CUZD1, ZNF561, GABRB2, KITLG, ZNF208, HLA-DRA, ICA1, CBR3, ZNF572, NAV1, CNKSR3, FLRT3, SPART, TDRD12, FAT3, NIPAL2, THBS1, RANBP17, TGFA, CYP26A1, MT1M, GAL, PPP2R3C, SCNN1G, FAS, FOXQ1, TMT1A, ITIH5, COX6A1, CABP7, TRIM14, SGMS2, PLAUR, IRX2, CAMKK1, DICER1, AHNAK, ZNF623, BIVM, TRAPPC13, DND1, SIGLEC1, ZNF85, FA2H, CCDC22, CEP19, KLK13, BOLL, ZNF492, PLCL2, ATP6V0A4, TNFRSF19, CD52, SERPINE1, PPARGC1B, MAGEH1, TNFSF9, TFAP2A, NSUN7, PHLDA3, YPEL4, WLS, SHISA3, ZNF37A, MAF, MAGEL2, NR4A2, TFCP2L1, CHD6, ZNF138, XPNPEP3, CHURC1, DRAM1, TNIK, DPPA2, CAV2, AKR1C3, LGR5, MCCC2, SPIN3, CCNA1, RASSF2, DNAJC15, DGAT2, FBXO22, ALDH1A2, KCNAB1, ABHD2, DPP4, SULT1C4, TAL2, TEK, RHBDL1, PDK1, LAMTOR2, SCIN, DYNLT3, GNG7, SALL3, PIR, MCTP1, ZNF585A, ACE2, TOR1AIP1, ITGB1BP1, ZDHHC11, TMEM132B, LMLN, LIMA1, PCDHA2, S100A10, ANGPTL2, MED31, GREM1, PCNX1, EHHADH, ZNF300, TNMD, APOA2, ZIC2, SP3, DUSP4, CHST9, LCA5, DHRS2, TEX14, NRBP2, H2AC6, FAM43B, IGDCC4, VPS8, HSPBAP1, TREML1, NXPH2, SNW1, ADRB2, SKIL, HIP1, TNFRSF10A, ICA1L, ERAP1, ZNF41, RETREG1, AP1S3, ETV5, APOA1, KLKB1, MACF1, MPPED2, SH2D3A, SLC38A10, ECE2, TSHZ1, GSTM3, RHOF, LRIG3, WNT7B, TTC39C, PON3, PATJ, ETV6, FZD10, DPPA5, NTS, ATL2, CA11, NCR1, GDPD2, CORO1A, HHEX, JAM2, IRAK4, MFAP3L, PROK2, ACTC1, SGCD, AGT, DAZL, WWOX, ZNF286A, GNAS, PCSK9, BNIPL, FILIP1, PGF, CLC, SAMSN1, DDX25, PPM1L, HLA-DQB1, BID, LRRN3, MROH1, ECHDC3, CCKBR, TM4SF18, ISG15, ATG10, EFHB, PRR5, ZNF823, MAGI3, STMP1, GPR183, RAB3D, NUP98, FGFR1, TTYH1, TOB1, ZNF229, MTLN, CENPM, HSPB2, SLC47A2, CFTR, ZNF682, SRSF5, PCDH18, CLIC6, GDPD1, TOX3, PCDH8, CCDC28B, CLK4, EPC1, GPR137C, PARD6B, ZNF107, H1-1, HTR2B, ZNF214, TMEM144, KLF9, SLC28A2, MICALL1, NFIA, OXTR, KCNJ6, SFXN3, TFAP2C, LMCD1, SEMA6D, ACSM3, RWDD2B, LDOC1, ALDH1A3, SOX8, TFF1, MOSMO, KDR, AQP4, DOCK9, BCL2L14, ID2, AMIGO1, DTX3L, ANKRA2, NPRL3, STT3B, RPS6KA2, PPP1R16B, PITPNC1, SH3BGRL, ARRB1, RETREG2, FAAH, NDUFS4, PEX5L, ATG16L2, COPZ2, PLEKHA6, CLEC2D, GNAL, ZNF257, PIK3AP1, SETMAR, UTF1, TCP10L, CDH6, ATP7A, ZNF678, SELENOP, IL17D, DPYSL5, WWTR1, ZNF667, MME, AZI2, ZIC5, PSPH, TMEM88, HS3ST5
